Source: Rummagene, which extracts columns of genes from supplementary tables. Genes are given as human symbols even where the study used another organism, and not in the table's order.

Genes (922): MGME1 BCKDHB NDUFA3 SPATA20 LAP3 DLAT SLC25A18 OGDH SOD1 NDUFV3 EARS2 MFN1 DNAJC4 IDH3A MRPS7 HAGH CMC1 GFM2 VARS2 DIABLO LYRM1 CHCHD10 AUH MRPL54 HSDL1 SLC25A46 DNA2 MRPL50 SDHC MRPS12 OMA1 GFER UQCC4 LYRM9 GUF1 BCL2L10 COQ4 NDUFS8 C1QBP SLC25A12 NDUFB10 SLC25A26 MTFP1 PGS1 FASTKD4 MALSU1 SARDH ACAD10 HADHB ECH1 RFK PNPLA8 SDSL NNT ALKBH1 DLST TOP1MT AGXT MRPL4 LARS2 OPA3 MGST3 AIFM3 MDH2 SLC25A38 MRPS23 NDUFA6 IARS2 YBEY CHPT1 DBT BCKDK COX10 KGD4 C5orf63 UQCC1 ARMC10 NME6 ALDH1B1 ACAA1 MRPL49 IDH3B PRODH SLC25A11 SUPV3L1 RMND1 METAP1D MRPL41 RDH13 PTRH1 SDHD IVD PITRM1 PMAIP1 LETM2 GATC NDUFA9 IFI27 DHRS4 ARF5 FIS1 STARD7 MTG2 AFG3L2 OPA1 MCAT APEX1 HINT3 GFM1 ALKBH7 POLG TRNT1 MRPS17 IBA57 QRSL1 COQ2 MRPL40 SDHAF2 CAT MRPL37 TIMM10B SFXN5 MRPL39 PDPR RMDN3 GTPBP10 NUDT8 ABCB6 POLDIP2 MRPL53 MCU SLC25A22 ACOT11 SETD9 MAVS UCP2 SLC25A36 TUFM UCP1 CYB5R3 FKBP10 FASTKD5 TMEM70 LONP1 ABCB8 COX6B2 GPX1 PTCD1 MPST SMIM8 CLYBL COA1 ABCB10 COX20 COX7A1 SPTLC2 SLC25A28 GLYCTK TMEM14C CPT1B NDUFAF7 SYNJ2BP MRPS9 MRPS35 NDUFS5 PCCA FASTK PRDX6 MARS2 MRPS15 METTL15 RAB24 MTHFD1L ACADS HPDL LYPLA1 MRPL32 TOP3A HSD17B4 CMC2 PMPCB COX6C QTRT1 SLC25A23 NIT1 TSTD1 OCIAD2 DECR1 GPX4 TIMM10 SLC25A30 TRMT1 ALDH4A1 MFF COX18 COX7A2L ACP6 SUCLG2 GLYAT DUS2 COX4I1 ERAL1 ACADM MLYCD TCAIM FXN PISD IDI1 MRPL22 PPIF SLC25A35 TRIT1 MRPL2 SLC25A24 CASP3 ALDH1L1 PUS1 CHCHD1 TFB1M POLB METTL4 DHRS7B BLOC1S1 UQCRC2 PDSS2 DCXR MRPS31 COX4I2 UCP3 LIPT2 PDE2A GLOD4 ADCK5 TIMMDC1 C6orf136 PDE12 YARS2 TMEM205 BCL2L11 FASN CYP11B2 MRPL46 MCEE MRPL51 AASS MPC1 COQ6 GRPEL2 CS TIMM22 PCK2 USP30 TIMM44 TFAM MTX2 NDUFB8 NDUFB9 PINK1 NSUN3 PRDX3 NIT2 FABP1 ACOT13 IMMP2L ADHFE1 LETMD1 TRUB2 EXD2 ARG2 SLC25A45 BAD NDUFA2 ANGEL2 NDUFV2 MTPAP QDPR ECI2 AGPAT5 PTCD2 COX15 SDHB NLRX1 PPA2 ACAT1 PCBD2 ACSL6 NDUFA11 MRPS18C COX8A TIMM9 COA5 SHMT2 DHTKD1 NDUFS4 BID ALAS1 TARS2 DLD NT5DC2 SLC25A40 ALDH9A1 TOMM6 POLG2 MCCD1 HEMK1 MPV17L2 BNIP3L ATPAF2 MRPL13 HMGCS2 MRPS30 RDH14 MPC2 BCL2L2 NUDT13 UQCRQ MICU1 MRPL52 AMT SAMM50 LYRM7 GPAM RSAD1 TMEM11 BCL2A1 ETFDH ABHD11 MRPL16 PET100 PNKD GLDC GSTZ1 NSUN2 TK2 AKAP10 CARS2 SLC25A27 AGK NMNAT3 OXA1L PRDX5 CBR4 NDUFAB1 FAHD1 HEBP1 COX17 NIPSNAP1 BDH1 BOLA3 HTATIP2 MTCH1 PC SERAC1 MRPL55 SOD2 GHITM RHOT2 RTN4IP1 MRPS10 MRPL20 GSR PLSCR3 AADAT CBR3 MIMS2 IDE FLAD1 SMIM20 TMEM126B REXO2 COX6B1 SLC25A3 SUCLA2 ALDH3A2 MRPL44 ACSF3 CHCHD2 HIBCH EHHADH DARS2 HADH CYP11B1 DNLZ MRPS2 CYCS SPHKAP SLC25A51 DNAJC19 CRAT MOCS1 CASP8 BIK MTHFD2 YRDC ACAA2 NT5M ELAC2 FASTKD3 OGG1 MRPL24 TDRKH PDK2 NDUFAF1 DUT ACSS1 AKR1B10 MRPS16 SMDT1 MIPEP AARS2 MTRF1 EFHD1 PPM1K COQ10B ACAD11 SDHA ATAD3A OCIAD1 MRPL9 COX7B2 ADCK1 FDXR C15orf61 SFXN1 NDUFA10 COX7A2 GATM SND1 SPATA19 IMMT NDUFS2 BAX ISCA1 PRELID1 NSUN4 ACSM5 NLN SLC25A33 MTO1 ATAD1 PDP2 MCL1 ALDH2 MTIF2 MMADHC DHRS2 PDP1 RNASEH1 NT5DC3 MRPL1 CHCHD4 MRPS34 ARL2 SFXN2 CPT1A FDX1 BBC3 MRPL19 PRDX2 ETFA PET117 SPR CEP89 UQCR11 PDHB NDUFB7 COA6 HDHD3 COQ5 CCDC51 NUDT9 AKAP1 UNG MTIF3 MRPS6 MRPS26 ALDH18A1 NDUFB6 PPOX COASY TOMM22 ABCD3 MRPL36 BCKDHA ETFB SUOX FASTKD2 NDUFC2 GPT2 MTX3 SCO2 NDUFA12 NDUFC1 HINT1 CPOX CYC1 LETM1 GRPEL1 MRPL33 SPG7 COX19 ECSIT NEU4 NME4 MRPS24 MMAB PGAM5 NAGS MRPL28 RPUSD3 STOML2 ACSM1 NTHL1 MRPL10 NDUFA8 AURKAIP1 HTRA2 NARS2 TFB2M DGUOK HMGCL HSD17B8 TIMM17A PDHX NDUFA13 PICK1 ENDOG MIMS1 VPS13D HIBADH FASTKD1 ABHD10 AHCYL1 CPT1C MRPL23 PCCB MPV17 EXOG MRPS14 ATPAF1 SIRT3 AKR7A2 CA5A RHOT1 ECHDC1 SCO1 PHYH PAICS NBR1 GUK1 ISCA2 SLC25A13 SPIRE1 AIFM2 MECR MGST1 CLPB GOT2 LIPT1 MSRB3 CRY1 MISO1 COMT OGDHL MYO19 PARL PYCR2 KMO GRSF1 SLC25A10 ACSS3 LYPLAL1 C8orf82 NDUFAF2 TMEM177 TIMCC NDUFB2 FPGS RARS2 CCDC127 CHDH MTFR1 SIRT4 TTC19 MTFR1L LACTB2 GLS2 ATAD3B BCL2 COQ9 RMDN1 LACTB MRPL35 DAP3 DNAJC15 VWA8 TRMU FAM162A NDUFB4 NDUFAF4 MCCC2 MSRA ABAT TOMM20 UQCRH PMPCA NUDT2 GRHPR GOLPH3 OXSM CCDC90B NOA1 AGPAT4 THG1L PIF1 TSPO MTCH2 ACAD8 CYB5B SLC25A15 AK3 FECH HADHA MRPL45 NDUFA5 MRPL42 TIMM50 DTYMK BCL2L1 TOMM5 OXLD1 COMTD1 THNSL1 PDF GCDH COXFA4 PHB1 SLC25A29 MRPL18 BAK1 HIGD1A MRPL15 ISCU ACADSB TOMM40L ECHDC2 OXNAD1 TRAP1 BCAT2 SPHK2 NDUFAF6 SLC25A44 CROT TEFM CHCHD7 METTL17 LDHAL6B HIGD2A RBFA NME3 SFXN4 CRYZ ACAD9 CLPX MRPL21 FHIT NDUFS3 CHCHD3 MRPL17 MRPS5 CASP9 MRPS18A TST TAMM41 D2HGDH TOMM7 DNAJC30 SLC25A41 NDUFA7 BCS1L DCAKD COQ7 RPUSD4 DHX30 PUSL1 HAO2 LDHB COXFA4L3 MTHFS MTX1 CYP11A1 SLC25A32 PANK2 NUDT6 MRPS25 CRLS1 CYP24A1 MICU2 SLC25A42 WARS2 SLC8B1 NIPSNAP3A BPHL STX17 ALDH6A1 COA4 SLC25A1 SLC25A19 MTRFR SLC25A47 ACACB XPNPEP3 SLC25A25 NUDT19 FAM185A MRPS21 MRPL38 BCO2 COX14 POLRMT LYRM4 SLC25A16 CPT2 LYRM2 GADD45GIP1 AMACR TXNRD2 TRMT61B ACLY LRPPRC ASPNAT MRPL27 TXN2 TMEM186 DHODH ME3 PRSS35 COX8C MRS2 YME1L1 ACADVL ISOC2 MRPL47 PNPT1 MRPL43 UQCRC1 AGXT2 GSTK1 DNAJA3 NGRN METTL5 HSCB NDUFS6 METTL8 EPHX2 CKMT2 SLC30A9 GPAT2 GLS DNAJC11 BNIP3 SCP2 SUCLG1 SIRT5 FKBP8 TRMT10C BOLA1 NFU1 MTFMT NUBPL PNPO ACSM3 ME2 TOMM34 PDSS1 VDAC2 SLC25A48 COX6A2 DMGDH COX5A OXCT2 MACROD1 DDX28 THEM5 CDK5RAP1 MCCC1 MRM1 CHCHD6 THEM4 ECHS1 DMPK LIG3 DNM1L MRPS33 HSPA9 CISD3 NDUFS1 ACACA C2orf69 ABCD2 HSDL2 SLC25A37 SARS2 BCL2L13 RPIA OXR1 TXNRD1 TRMT5 ALDH1L2 GLRX2 FOXRED1 GTPBP3 MRPS18B L2HGDH PLGRKT COQ10A MUL1 STYXL1 AK4 MTG1 ACOT7 DHRS1 MMAA SLC25A39 PARS2 MRPL12 TIMM21 TMEM65 PTGR3 ACOT2 NDUFB5 SFXN3 SLC25A21 VDAC1 MRPS22 UQCRFS1 COQ3 ECHDC3 FBXL4 NIPSNAP3B HSPE1 MRRF CISD1 ECI1 OSBPL1A FDPS NDUFAF3 PRELID2 PTPMT1 SLC25A34 AGMAT AK2 TMEM143 IDH2 ADCK2 ALDH5A1 BOK FARS2 PDK4 PTRH2 ACSF2 SURF1 MPV17L FTH1 NDUFB1 TIMM13 PREPL MRPS11 STOM NDUFAF5 GPD2 PAM16 PDHA2 MTRF1L UQCRB TSFM NIF3L1 OAT LDHD HARS2 SNAP29 NUDT5 PTGES2 GCAT SLC25A4 TRIAP1 COX16 MSRB2 CLPP NDUFS7 GDAP1 GLRX5 LIAS SERHL2 MFN2 DBI ALDH7A1 PXMP4 MRPS27 UQCR10 CYP27A1 COX11 MTHFD2L ETHE1 MRPL34 ACCS PLD6 MRPL48 ACSL1 CHCHD5 MRPL14 PDK1 OXCT1 SDR39U1 MUTYH CMPK2 SPRYD4 SDHAF1 GLUD1 ADCY10 PARK7 PPTC7
Column: tvst-14-6-37_s001.xlsx-Table_S1-Unnamed_2

Genes (163): ACSM3 NIPSNAP1 DNAJC15 CYP24A1 GPX4 AGK ECI1 LDHD RBFA PC PMPCB MRPS35 ACSF3 COX4I1 NTHL1 RPIA COX6B1 ALKBH7 NFU1 MTIF3 TMEM205 MCCD1 MRPL15 AK2 OXSM BDH1 OPA3 AMT OXCT2 SIRT3 MRPL33 PHYH MARS2 GPT2 CCDC90B MCEE MFF CDK5RAP1 SOD2 HTRA2 GFM1 LACTB2 PGAM5 EPHX2 POLRMT FTH1 NME3 CYC1 GOT2 PANK2 NDUFA12 THEM5 SLC25A24 AIFM2 GLOD4 ALDH1L1 MSRB3 BBC3 NT5DC2 METTL4 GLRX2 GLS DMPK SPATA19 AHCYL1 RDH14 CLPP GLS2 MRPS6 ALAS1 YRDC FXN ALDH18A1 FASN ISCA2 SIRT4 MRPL21 TRMT5 GPD2 ACADSB ALDH2 SARDH COX17 HIGD1A ISOC2 DAP3 MRPL39 TIMM50 TMEM65 NME6 D2HGDH MRPS10 DLD HMGCL NDUFV2 PTCD2 UQCR10 NDUFA7 GUK1 TXNRD2 BCL2L11 PDHX TSPO HADHA DHODH SLC25A16 ACACA FARS2 OSBPL1A NSUN4 RMND1 SLC25A46 PICK1 PDHB LACTB NDUFS5 PISD FIS1 DCAKD NEU4 FDPS CPT1A PPIF OXR1 GSR MTIF2 GOLPH3 NIPSNAP3B COMTD1 NDUFAF3 MRPS26 HAO2 HINT1 ME3 TIMCC TK2 MRS2 SPG7 MCCC1 GLYCTK C5orf63 PDK2 L2HGDH FAM162A MTX2 BCKDHB EFHD1 COX6B2 MTRF1 PXMP4 BCKDHA SLC25A10 CLPB HSD17B8 PMAIP1 ACOT11 NDUFA11 DNA2 SLC25A40 MRPL20 TIMM10 LYPLAL1 MOCS1
Column: tvst-14-6-37_s001.xlsx-Table_S2-Unnamed_2

Genes (14): SARDH ISCA2 NME6 FIS1 FASN ME3 RPIA GFM1 NSUN4 RMND1 MRPL21 NDUFS5 MRPS10 PISD
Column: tvst-14-6-37_s001.xlsx-Table_S3-Unnamed_14

Paper: PMC12212451
